Gene lists read by software from the paper's tables and supplementary files (Rummagene). Names were converted to human gene symbols, whatever the organism studied; row order is not kept.

Genes (1068): A4GALT, ABCA12, ABCA5, ABCC11, ABCC2, ABCC3, ABCC4, ABCC5, ABCC6, ABCG2, ABHD17C, ABLIM1, ABLIM3, ABTB1, ACBD4, ACER2, ACHE, ACKR3, ACLY, ACP7, ACSL4, ACSS1, ACSS3, ADAMTS17, ADAMTS9, ADAMTSL5, ADCY1, ADCY9, ADGRD1, ADGRE2, ADM, ADORA1, ADRA2A, AFF1, AFF3, AGTR1, AIFM3, AKNA, AKR1C3, ALCAM, ALDH1L2, ALDH3B1, ALDH3B2, ALDH4A1, ALOX15, AMER1, AMMECR1, AMOT, AMPD1, AMTN, AMZ1, ANGPT1, ANK3, ANKMY2, ANKRD13B, ANTXR2, ANXA1, ANXA2R, ANXA3, AP1S3, APBA1, APBB3, APOA1, APOBEC3A, APOBEC3B, APOD, APOE, AQP3, ARAP3, ARC, AREG, ARHGAP12, ARHGAP18, ARHGAP30, ARHGAP31, ARHGAP40, ARHGEF28, ARHGEF37, ARHGEF4, ARK2C, ARL4A, ARL4D, ARMCX2, ARSJ, ARTN, ASAH1, ASCL1, ASNS, ASS1, ASTL, ATF3, ATOH8, ATP11A, ATP13A5, ATP2B4, ATP6V1E2, ATP7B, ATP8A1, ATP8A2, ATRNL1, AXIN2, B3GALT4, B3GAT1, B3GNT5, B3GNT8, B4GALNT1, BACH1, BAG1, BAG2, BCAM, BCAR3, BCAS1, BCAS3, BCAT1, BCL11B, BCL2, BCORL1, BDH2, BEX2, BGN, BLNK, BMF, BMPR1B, BNIPL, BRINP2, BST2, BTC, BTG1, BTG3, C18orf54, C19orf33, C1QL4, C1orf226, C20orf204, C2orf72, C4orf33, C5AR2, C6orf132, CA2, CA8, CAB39L, CACFD1, CACNA1H, CACNB2, CAD, CADPS2, CALB2, CALCR, CALD1, CAMK1D, CAMK2N1, CAPN5, CARD9, CATSPERG, CAV1, CAV2, CBFA2T3, CBR3, CCDC126, CCDC159, CCDC191, CCDC28B, CCDC86, CCNA1, CCND2, CCNG2, CCNJL, CCPG1, CCR1, CD44, CD47, CD59, CD74, CDKL1, CDKL5, CDKN2B, CDON, CEACAM6, CEBPD, CECR2, CELSR2, CEMIP, CEMIP2, CERS4, CFAP184, CFAP43, CFAP45, CFAP92, CHAC1, CHD7, CHGA, CHRD, CIB2, CITED2, CLDN9, CLEC3A, CLK1, CLSTN2, CLU, CMTM7, COL27A1, COL3A1, COL4A5, COLEC12, COMMD3, COPZ2, COXFA4, COXFA4L2, CPE, CPEB2, CPQ, CPVL, CRACDL, CRACR2B, CRAT, CREBRF, CRELD1, CRIM1, CRISP3, CRISPLD1, CRMP1, CROT, CRYL1, CSGALNACT1, CSTA, CTF1, CTNND2, CTSF, CTSH, CUEDC1, CXCL12, CXCR4, CXXC4, CYBRD1, CYP1B1, CYP26B1, CYP27B1, CYP2S1, CYP4B1, CYP4V2, CYSRT1, DAB2, DCAF4, DCDC2, DCLK1, DDAH2, DEGS1, DGKA, DHRS2, DHRS3, DIAPH2, DIP2C, DLC1, DLG2, DLGAP3, DMRTA1, DMXL1, DNAH5, DNAJC12, DNAJC22, DNAJC4, DNHD1, DOCK4, DPF3, DPYD, DPYSL4, DRAM1, DRC3, DRD1, DRP2, DSCAM, DUSP2, DUSP4, DUSP9, DYNLRB2, DYRK3, EFEMP1, EFNA1, EFNB2, EGLN3, EGR1, EGR3, EHD2, ELOVL5, EMILIN2, EML1, ENC1, ENOX2, ENPEP, ENPP1, ENPP5, ENTPD3, ENTPD8, ENTREP1, EPAS1, EPB41L2, EPB41L4A, EPHA7, EPHB2, ERBB4, ETHE1, ETV2, EVA1B, F7, FABP5, FAM107B, FAM110B, FAM110C, FAM149A, FAM171B, FAM178B, FAM20C, FAM221A, FAM222A, FAM229A, FAM81A, FAM86B2, FAT4, FBLIM1, FBP1, FBXO32, FCMR, FERMT2, FEZ1, FFAR2, FGD3, FGFBP2, FGFRL1, FGGY, FHL1, FHL2, FLNB, FLRT3, FMN1, FN1, FOXO1, FOXP2, FRK, FZD7, GABRB2, GAL, GALNT10, GALNT13, GALNT16, GALNT18, GAMT, GASK1B, GATA3, GATA4, GBP2, GDPD3, GFRA1, GGT1, GGT7, GJA1, GLA, GLCCI1, GLIPR2, GLRX, GNAI1, GNAO1, GPAT3, GPC5, GPC6, GPNMB, GPR143, GPR156, GPR160, GPR27, GPR68, GPRC5B, GPX2, GRB10, GREB1, GREB1L, GREP1, GRHL1, GRHL3, GRIK3, GRIK4, GRIN2D, GRK5, GRM4, GRN, GSG1L, GSN, GSTM3, GUCY1A2, HACD1, HAS2, HCAR1, HDAC4, HEATR1, HERC5, HES6, HES7, HHAT, HIBADH, HK2, HLA-DQB1, HLA-DRB1, HLA-DRB5, HMCN1, HMGCS1, HOPX, HPX, HR, HRK, HS3ST3A1, HS6ST2, HS6ST3, HSD17B14, HSPA12A, HSPB8, HSPG2, HTR1E, ICOSLG, ID1, ID3, IDS, IDUA, IFI6, IFT80, IGDCC3, IGF1R, IGFBP6, IGFL1, IGIP, IGSF1, IGSF9B, IKBKE, IKZF2, IL11RA, IL17RC, IL17RE, IL19, IL1R1, IL20, IL24, IL27RA, ING4, INHA, INHBB, INHBE, INPP4B, INPP5F, INPP5J, INSIG1, INSYN1, INTS6L, INVS, IQCN, IRS1, ITGA2, ITGB6, ITPRID2, IZUMO4, JAK3, JDP2, KAT2B, KAZN, KCNF1, KCNK2, KCNMB4, KCNQ5, KCNV1, KIAA0513, KIAA1549, KIAA1958, KIF1A, KIF5C, KIFC3, KLC3, KLF9, KLHDC7A, KLHDC9, KLHL13, KLHL24, KMT2D, KRT15, KRT32, KRT7, KRT81, KRT86, KSR1, LAMB2, LAMC3, LARGE1, LCP1, LDHD, LDLRAD3, LDLRAD4, LDOC1, LEF1, LGALS1, LGALS3BP, LHFPL6, LIFR, LIMA1, LIN7A, LIPH, LITAF, LMBRD1, LMNTD2, LMO2, LMO7, LMTK1, LMX1B, LPGAT1, LPIN1, LRATD1, LRIG1, LRP4, LRP8, LRRC46, LRRC56, LRRN1, LRRN2, LRTOMT, LXN, LYPD3, LYPD6B, MAB21L4, MACF1, MAF, MAGIX, MAML2, MAN1A1, MANBA, MAOA, MAP1B, MAP2, MAP3K8, MAP7D3, MAPT, MARCKS, MAT1A, MB, MBD2, MBNL2, MCAM, MCIDAS, MCRIP1, MDGA1, ME1, MECOM, MEGF9, MESP1, METRNL, METTL8, MFSD2A, MGAT3, MGAT4A, MICAL2, MKRN2OS, MMP16, MOB3B, MOB3C, MPP1, MPPED2, MPZL2, MROH6, MSLN, MSRB3, MSX2, MT1F, MTHFD1L, MTHFD2, MUC5B, MVD, MVP, MXD4, MYB, MYBBP1A, MYBL1, MYCL, MYEOV, MYO15B, MYO1B, MYO1F, N4BP2L1, N4BP2L2, NAALADL2, NAGK, NALF2, NATD1, NAV1, NAV2, NBEA, NCALD, NCAM2, NCKAP5, NDRG4, NEBL, NECTIN3, NECTIN4, NEDD4L, NEIL1, NEIL2, NELL2, NFATC2, NHLRC3, NKAIN1, NKD1, NKRF, NKX3-2, NLRP1, NME3, NOD2, NOM1, NOS1AP, NOTCH1, NOX5, NPAS3, NPNT, NPTX1, NPY1R, NPY5R, NR2F1, NR4A2, NR5A2, NRIP1, NRP2, NRXN2, NRXN3, NSUN6, NTN1, NTN4, NUAK2, NUCB2, NUPR1, NXPH3, OAS1, OCRL, ODAM, OLFML2A, ONECUT1, OPHN1, OPTN, ORAI3, OSBPL5, OTUD1, OTULINL, OVGP1, P2RX5, P2RX7, PABPC4L, PADI2, PALLD, PALM3, PAOX, PAQR6, PARM1, PARP14, PARP9, PAX5, PBLD, PBX3, PBXIP1, PCDH19, PCDH7, PCDH9, PCDHB6, PCLAF, PCMTD1, PCOLCE2, PCSK2, PDE3B, PDE4B, PDE6A, PDLIM3, PDP2, PDS5B, PDZD2, PEG10, PGAP3, PGBD5, PGCKA1, PGM5, PGR, PHGDH, PHLDA1, PHYH, PID1, PIGW, PIK3CD, PIK3IP1, PIP5KL1, PKIB, PLA2G3, PLA2R1, PLAAT3, PLAC8, PLAGL1, PLCH1, PLEKHA6, PLEKHF1, PLEKHF2, PLEKHH2, PLIN4, PLK2, PLLP, PLPP2, PLPP3, PLXDC2, PMAIP1, PMEL, PMP22, PNMA6A, PNPLA1, PNPLA3, PNPLA7, PODXL, PODXL2, POLD4, POLI, POLR2A, POU2F3, POU3F3, POU6F1, PPARGC1B, PPFIA4, PPFIBP2, PPM1E, PPP2R2C, PPRC1, PRIMA1, PRMT2IP, PRNP, PROS1, PRPH, PRR15, PRRT3, PRRT4, PRSS23, PRTFDC1, PRTG, PRUNE2, PSAT1, PSCA, PSD3, PTAFR, PTGER4, PTGES, PTGES3L, PTK6, PTP4A1, PTPN21, PTPRT, PUS7, PXMP2, PXMP4, PYGL, QPRT, RAB18, RAB27B, RAB36, RAB7B, RAI14, RAI2, RAMP1, RAPGEF6, RAPGEFL1, RASD1, RASGRP1, RASL10A, RASL11B, RASSF2, RASSF8, RBM24, RBMS2, RCAN1, RCOR2, RDH16, REEP2, RERG, RET, RETREG1, RFLNA, RFTN1, RGS6, RHBDF1, RHBDL2, RHBG, RHOBTB1, RHOC, RIBC1, RIMS1, RIMS4, RIN2, RNF144B, RNF223, RNF224, ROR2, RORB, RPH3AL, RPL36A, RPRM, RPS6KA3, RRP1B, RTL5, RTN2, RUNDC3A, RUNX1, RWDD2A, S100A14, S100P, S1PR3, SACK1A, SALL4, SASH1, SAT1, SATB1, SCD, SCIN, SCML2, SCN4A, SCN5A, SCNN1A, SDK2, SELENOM, SELENOP, SEMA3B, SEMA3E, SEMA3G, SEMA6A, SEMA6C, SENP7, SERPINB5, SERPINI1, SESN3, SFXN2, SGCG, SGK1, SGPP2, SH2D5, SH3BP4, SH3GLB2, SH3PXD2A, SH3PXD2B, SH3TC2, SHANK3, SHC2, SHFL, SHISA2, SHISA4, SIAH2, SIK1, SIPA1L2, SLC12A4, SLC12A5, SLC16A1, SLC16A4, SLC18B1, SLC19A2, SLC22A4, SLC24A3, SLC25A30, SLC26A1, SLC26A2, SLC29A3, SLC34A3, SLC35A1, SLC37A2, SLC3A2, SLC43A1, SLC43A2, SLC44A3, SLC45A3, SLC46A3, SLC4A10, SLC5A12, SLC5A3, SLC5A8, SLC6A14, SLC6A6, SLC6A9, SLC7A11, SLC7A5, SLC7A8, SLC9A2, SLC9A6, SLCO2A1, SMAD3, SMIM5, SMOX, SMTNL2, SMYD3, SNAI1, SNX13, SNX24, SNX30, SOAT2, SOCS3, SOWAHA, SOWAHB, SOX2, SPACA6, SPANXA1, SPANXA2, SPANXC, SPATA7, SPEN, SPINK5, SPMAP2, SPRY2, SPTLC3, SPTSSB, SQOR, SRMS, SSTR2, ST3GAL1, ST3GAL5, ST8SIA4, STARD4, STARD8, STC2, STEAP1, STEAP4, STMN3, STON1, SULF1, SUSD2, SUSD3, SUSD4, SUSD6, SVIL, SYCE2, SYCP2, SYNDIG1, SYNE3, SYTL1, SYTL4, SYTL5, TACC1, TBC1D16, TBC1D9, TCAF2, TCF7L2, TCN1, TCOF1, TENT5A, TENT5C, TESC, TET1, TET2, TEX14, TFAP2C, TFCP2L1, TFEB, TFF1, TFRC, TGFBI, TGIF2, TH, THBS1, THSD4, TIAM1, TIMM8A, TIPARP, TIPE3, TK2, TLE2, TLE4, TLE6, TM4SF1, TMC5, TMEM164, TMEM171, TMEM219, TMEM229B, TMEM238, TMEM40, TMEM47, TMEM64, TMEM74, TMEM79, TMEM8B, TMPRSS3, TNFRSF11B, TNFRSF13C, TNS3, TOM1L2, TP53INP1, TP63, TPD52L1, TPK1, TPT1, TRAF3, TRIL, TRIM14, TRIM2, TRIM29, TRIM47, TRIM6, TRPM2, TSKU, TSPAN1, TSPAN31, TSTD1, TTC14, TTC39B, TTLL7, TUBB3, UBE2L6, UGT1A6, UGT2B15, ULBP1, ULK2, UNC5B, UNC5C, UPK1A, UPK2, UPK3B, URB2, UST, UTP14A, UTP20, UTRN, VAMP5, VEGFA, VGLL1, VGLL3, VIM, VIPR1, VTCN1, VTN, VWA5A, VXN, WDR4, WNK2, WNT10B, WNT2B, WNT5B, WNT6, WNT8B, XK, XKR7, XRCC1, YPEL1, YPEL3, YPEL5, ZBTB18, ZDHHC9, ZFP36L2, ZIC5, ZMYND10, ZMYND15, ZNF10, ZNF224, ZNF256, ZNF280C, ZNF350, ZNF385A, ZNF385B, ZNF396, ZNF433, ZNF488, ZNF521, ZNF563, ZNF608, ZNF618, ZNF703, ZNF704, ZNF862, ZNF879, ZNRF3, ZSWIM6
Column: jciinsight-7-151851-s149.xls-Table_1_D538G_regulated_genes-Table_S2_D538G-regulated_genes
Caption: Supplemental table 2

Genes (1043): A4GALT, ABCA12, ABCA5, ABCC11, ABCC2, ABCC3, ABCC4, ABCC5, ABCG2, ABHD17C, ABLIM1, ABLIM3, ABTB1, ACBD4, ACER2, ACHE, ACKR3, ACLY, ACP7, ACSL4, ACSS1, ACSS3, ADAMTS17, ADAMTS9, ADAMTSL5, ADCY1, ADCY9, ADGRD1, ADGRE2, ADM, ADORA1, ADRA2A, AFF1, AFF3, AGTR1, AIFM3, AKNA, AKR1C3, ALCAM, ALDH1L2, ALDH3B1, ALDH3B2, ALDH4A1, ALOX15, AMER1, AMMECR1, AMOT, AMPD1, AMTN, AMZ1, ANGPT1, ANK3, ANKMY2, ANKRD13B, ANTXR2, ANXA1, ANXA2R, ANXA3, AP1S3, APBB3, APOA1, APOBEC3B, APOD, APOE, AQP3, ARAP3, ARC, AREG, ARHGAP12, ARHGAP18, ARHGAP30, ARHGAP31, ARHGAP40, ARHGEF28, ARHGEF37, ARHGEF4, ARK2C, ARL4A, ARL4D, ARMCX2, ARSJ, ARTN, ASAH1, ASCL1, ASNS, ASS1, ASTL, ATF3, ATOH8, ATP11A, ATP13A5, ATP2B4, ATP6V1E2, ATP7B, ATP8A1, ATP8A2, ATRNL1, AXIN2, B3GAT1, B3GNT5, B3GNT8, B4GALNT1, BACH1, BAG1, BAG2, BCAM, BCAR3, BCAS1, BCAS3, BCAT1, BCL11B, BCL2, BCORL1, BDH2, BEX2, BGN, BLNK, BMF, BMPR1B, BNIPL, BRINP2, BST2, BTC, BTG1, C18orf54, C19orf33, C1QL4, C1orf226, C20orf204, C2orf72, C4orf33, C5AR2, C6orf132, CA2, CA8, CAB39L, CACNA1H, CACNB2, CAD, CADPS2, CALCR, CALD1, CAMK1D, CAMK2N1, CAPN5, CARD9, CATSPERG, CAV1, CAV2, CBFA2T3, CBR3, CCDC126, CCDC159, CCDC191, CCDC28B, CCDC86, CCNA1, CCND2, CCNG2, CCNJL, CCPG1, CCR1, CD44, CD47, CD59, CD74, CDKL1, CDKL5, CDKN2B, CDON, CEACAM6, CEBPD, CECR2, CELSR2, CEMIP, CEMIP2, CERS4, CFAP184, CFAP43, CFAP45, CFAP92, CHAC1, CHD7, CHRD, CIB2, CITED2, CLDN9, CLEC3A, CLK1, CLSTN2, CLU, CMTM7, COL27A1, COL3A1, COL4A5, COLEC12, COMMD3, COPZ2, COXFA4, COXFA4L2, CPE, CPEB2, CPQ, CPVL, CRACDL, CRACR2B, CRAT, CREBRF, CRELD1, CRISP3, CRISPLD1, CRMP1, CROT, CRYL1, CSGALNACT1, CSTA, CTF1, CTNND2, CTSF, CTSH, CUEDC1, CXCL12, CXCR4, CXXC4, CYBRD1, CYP1B1, CYP26B1, CYP27B1, CYP2S1, CYP4B1, CYP4V2, CYSRT1, DAB2, DCAF4, DCDC2, DCLK1, DEGS1, DGKA, DHRS2, DHRS3, DIAPH2, DIP2C, DLC1, DLG2, DLGAP3, DMRTA1, DMXL1, DNAH5, DNAJC12, DNAJC22, DNAJC4, DNHD1, DOCK4, DPF3, DPYD, DPYSL4, DRAM1, DRC3, DRD1, DRP2, DSCAM, DUSP2, DUSP4, DUSP9, DYNLRB2, DYRK3, EFEMP1, EFNA1, EFNB2, EGLN3, EGR1, EGR3, EHD2, ELOVL5, EMILIN2, EML1, ENC1, ENOX2, ENPEP, ENPP1, ENPP5, ENTPD3, ENTPD8, ENTREP1, EPAS1, EPB41L2, EPB41L4A, EPHA7, EPHB2, ERBB4, ETHE1, ETV2, EVA1B, F7, FABP5, FAM107B, FAM110B, FAM110C, FAM149A, FAM171B, FAM178B, FAM221A, FAM222A, FAM229A, FAM81A, FAM86B2, FAT4, FBLIM1, FBP1, FBXO32, FCMR, FERMT2, FEZ1, FFAR2, FGD3, FGFBP2, FGFRL1, FGGY, FHL1, FHL2, FLNB, FLRT3, FMN1, FN1, FOXO1, FOXP2, FRK, FZD7, GABRB2, GAL, GALNT10, GALNT13, GALNT16, GALNT18, GAMT, GASK1B, GATA3, GATA4, GBP2, GDPD3, GFRA1, GGT1, GGT7, GJA1, GLA, GLCCI1, GLIPR2, GLRX, GNAI1, GNAO1, GPAT3, GPC5, GPC6, GPNMB, GPR143, GPR156, GPR160, GPR27, GPR68, GPRC5B, GPX2, GRB10, GREB1, GREB1L, GRHL1, GRHL3, GRIK3, GRIK4, GRIN2D, GRK5, GRM4, GRN, GSG1L, GSN, GSTM3, GUCY1A2, HACD1, HAS2, HCAR1, HDAC4, HEATR1, HERC5, HES6, HES7, HIBADH, HK2, HLA-DRB5, HMCN1, HMGCS1, HOPX, HPX, HR, HRK, HS3ST3A1, HS6ST2, HS6ST3, HSD17B14, HSPA12A, HSPB8, HSPG2, HTR1E, ICOSLG, ID1, IDS, IDUA, IFI6, IFT80, IGDCC3, IGF1R, IGFBP6, IGFL1, IGIP, IGSF1, IGSF9B, IKBKE, IKZF2, IL11RA, IL17RC, IL17RE, IL19, IL1R1, IL20, IL24, IL27RA, ING4, INHA, INHBB, INHBE, INPP4B, INPP5F, INPP5J, INSIG1, INSYN1, INTS6L, INVS, IQCN, IRS1, ITGA2, ITGB6, ITPRID2, IZUMO4, JAK3, JDP2, KAT2B, KAZN, KCNF1, KCNK2, KCNMB4, KCNQ5, KCNV1, KIAA0513, KIAA1549, KIAA1958, KIF1A, KIFC3, KLC3, KLF9, KLHDC7A, KLHDC9, KLHL13, KLHL24, KMT2D, KRT15, KRT32, KRT7, KRT81, KRT86, KSR1, LAMB2, LAMC3, LARGE1, LCP1, LDHD, LDLRAD3, LDLRAD4, LDOC1, LEF1, LGALS1, LGALS3BP, LHFPL6, LIFR, LIMA1, LIN7A, LIPH, LITAF, LMBRD1, LMO2, LMO7, LMTK1, LMX1B, LOC102723996, LOC102724159, LOC102724428, LPGAT1, LPIN1, LRATD1, LRIG1, LRP4, LRP8, LRRC46, LRRC51, LRRN1, LRRN2, LXN, LYPD3, LYPD6B, MAB21L4, MACF1, MAF, MAGIX, MAML2, MAN1A1, MANBA, MAOA, MAP1B, MAP2, MAP3K8, MAP7D3, MARCKS, MAT1A, MB, MBD2, MBNL2, MCAM, MCIDAS, MCRIP1, MDGA1, ME1, MECOM, MEGF9, MESP1, METTL8, MFSD2A, MGAT3, MGAT4A, MICAL2, MKRN2OS, MMP16, MOB3B, MOB3C, MPP1, MPPED2, MPZL2, MSLN, MSRB3, MSX2, MT1F, MTHFD1L, MTHFD2, MUC5B, MVD, MVP, MXD4, MYB, MYBBP1A, MYBL1, MYCL, MYEOV, MYO15B, MYO1B, MYO1F, N4BP2L1, N4BP2L2, NAALADL2, NAGK, NALF2, NATD1, NAV1, NAV2, NBEA, NCALD, NCAM2, NCKAP5, NDRG4, NEBL, NECTIN3, NECTIN4, NEDD4L, NEIL1, NEIL2, NELL2, NFATC2, NHLRC3, NKAIN1, NKD1, NKRF, NKX3-2, NLRP1, NME3, NOD2, NOM1, NOS1AP, NOTCH1, NPAS3, NPNT, NPTX1, NPY1R, NPY5R, NR2F1, NR4A2, NR5A2, NRIP1, NRP2, NRXN2, NRXN3, NSUN6, NTN1, NTN4, NUAK2, NUCB2, NUPR1, NXPH3, OAS1, OCRL, ODAM, OLFML2A, ONECUT1, OPHN1, OPTN, ORAI3, OSBPL5, OTUD1, OTULINL, OVGP1, P2RX5, P2RX7, PABPC4L, PADI2, PALLD, PALM3, PAOX, PAQR6, PARM1, PARP14, PARP9, PAX5, PBLD, PBX3, PBXIP1, PCDH19, PCDH7, PCDH9, PCDHB6, PCLAF, PCMTD1, PCOLCE2, PCSK2, PDE3B, PDE4B, PDE6A, PDLIM3, PDP2, PDS5B, PDZD2, PEG10, PGAP3, PGBD5, PGCKA1, PGM5, PGR, PHGDH, PHLDA1, PHYH, PID1, PIK3CD, PIK3IP1, PIP5KL1, PKIB, PLA2G3, PLA2R1, PLAAT3, PLAC8, PLAGL1, PLCH1, PLEKHA6, PLEKHF1, PLEKHF2, PLEKHH2, PLIN4, PLK2, PLLP, PLPP2, PLPP3, PLXDC2, PMAIP1, PMEL, PMP22, PNMA6A, PNPLA1, PNPLA3, PNPLA7, PODXL, PODXL2, POLD4, POLI, POLR2A, POU2F3, POU3F3, POU6F1, PPARGC1B, PPFIA4, PPFIBP2, PPM1E, PPP2R2C, PPRC1, PRMT2IP, PRNP, PROS1, PRPH, PRR15, PRRT1B, PRRT3, PRRT4, PRSS23, PRTFDC1, PRTG, PRUNE2, PSAT1, PSCA, PSD3, PTAFR, PTGER4, PTGES, PTGES3L, PTK6, PTP4A1, PTPN21, PTPRT, PUS7, PXMP2, PXMP4, PYGL, QPRT, RAB18, RAB27B, RAB36, RAB7B, RAI14, RAI2, RAMP1, RAPGEF6, RAPGEFL1, RASD1, RASGRP1, RASL10A, RASL11B, RASSF2, RASSF8, RBM24, RBMS2, RCAN1, RCOR2, RDH16, REEP2, RERG, RET, RETREG1, RFTN1, RGS6, RHBDF1, RHBDL2, RHBG, RHOBTB1, RHOC, RIBC1, RIMS1, RIMS4, RIN2, RNF144B, RNF223, RNF224, ROR2, RORB, RPL36A, RPRM, RPS6KA3, RRP1B, RTL5, RTN2, RUNDC3A, RUNX1, RWDD2A, S100A14, S100P, S1PR3, SACK1A, SALL4, SASH1, SAT1, SATB1, SCD, SCIN, SCML2, SCN4A, SCN5A, SCNN1A, SDK2, SELENOM, SELENOP, SEMA3B, SEMA3E, SEMA3G, SEMA6A, SEMA6C, SENP7, SEPTIN10, SEPTIN3, SEPTIN6, SERPINB5, SERPINI1, SESN3, SFXN2, SGCG, SGK1, SGPP2, SH2D5, SH3BP4, SH3GLB2, SH3PXD2A, SH3PXD2B, SH3TC2, SHANK3, SHC2, SHFL, SHISA2, SHISA4, SIAH2, SIK1, SIPA1L2, SLC12A4, SLC12A5, SLC16A4, SLC18B1, SLC19A2, SLC22A4, SLC24A3, SLC25A30, SLC26A1, SLC26A2, SLC29A3, SLC34A3, SLC35A1, SLC37A2, SLC3A2, SLC43A1, SLC44A3, SLC45A3, SLC46A3, SLC4A10, SLC5A12, SLC5A3, SLC6A14, SLC6A6, SLC6A9, SLC7A11, SLC7A5, SLC7A8, SLC9A2, SLC9A6, SLCO2A1, SMAD3, SMIM5, SMOX, SMTNL2, SMYD3, SNAI1, SNX13, SNX24, SNX30, SOAT2, SOCS3, SOWAHA, SOWAHB, SOX2, SPACA6, SPANXA1, SPANXA2, SPANXC, SPATA7, SPEN, SPINK5, SPMAP2, SPRY2, SPTLC3, SPTSSB, SQOR, SRMS, SSTR2, ST3GAL1, ST3GAL5, ST8SIA4, STARD4, STARD8, STC2, STEAP1, STEAP4, STMN3, STON1, SULF1, SUSD2, SUSD3, SUSD4, SUSD6, SVIL, SYCE2, SYCP2, SYNDIG1, SYNE3, SYTL1, SYTL4, SYTL5, TACC1, TBC1D16, TBC1D9, TCAF2, TCF7L2, TCN1, TCOF1, TENT5A, TENT5C, TESC, TET1, TET2, TEX14, TFAP2C, TFCP2L1, TFEB, TFF1, TFRC, TGFBI, TGIF2, TH, THBS1, THSD4, TIAM1, TIMM8A, TIPARP, TIPE3, TK2, TLE2, TLE4, TLE6, TM4SF1, TMC5, TMEM164, TMEM171, TMEM219, TMEM229B, TMEM238, TMEM40, TMEM47, TMEM64, TMEM74, TMEM79, TMEM8B, TMPRSS3, TNFRSF11B, TNFRSF13C, TNS3, TOM1L2, TP53INP1, TP63, TPD52L1, TPK1, TPT1, TRAF3, TRIL, TRIM14, TRIM2, TRIM29, TRIM47, TRIM6, TRPM2, TSKU, TSPAN1, TSPAN31, TSTD1, TTC14, TTC39B, TTLL7, TUBB3, UBE2L6, UGT1A6, ULBP1, ULK2, UNC5B, UNC5C, UPK1A, UPK2, URB2, UST, UTP14A, UTP20, UTRN, VAMP5, VEGFA, VGLL1, VGLL3, VIM, VIPR1, VTCN1, VTN, VWA5A, VXN, WDR4, WNK2, WNT10B, WNT2B, WNT5B, WNT6, WNT8B, XK, XKR7, XRCC1, YPEL1, YPEL3, YPEL5, ZBTB18, ZDHHC9, ZFP36L2, ZIC5, ZMYND10, ZMYND15, ZNF10, ZNF224, ZNF256, ZNF280C, ZNF350, ZNF385A, ZNF385B, ZNF396, ZNF433, ZNF488, ZNF521, ZNF563, ZNF608, ZNF618, ZNF703, ZNF704, ZNF862, ZNF879, ZNRF3, ZSWIM6
Column: jciinsight-7-151851-s149.xls-Table_1_D538G_regulated_genes-Unnamed_1
Caption: Supplemental table 2

Paper: PMC9536271 (part 2 of 2)
